Paper: PMC8669616
Gene lists read by software from the paper's tables and supplementary files (Rummagene). Names were converted to human gene symbols, whatever the organism studied; row order is not kept.

Column: fgene-12-703860.nxml--Downstream_molecule
Caption: mRNAs. The networks are shown in Figures 3–5. Detailed network compositions are listed in **Table 2**  List of network interactionsRXR-αmiR-424-5pmiR-503-5pmiR-222-3pmiR-17-5pmiR-19a-3pmiR-20a-5pIL-1βMCUlet-7b-5plet-7b-3pmiR-145-5pmiR-191-5pmiR-195-5pmiR-205-5pmiR-210-3pmiR-214-3pmiR-223-3pmiR-27a-3pmiR-361-5pHOXA3miR-942-5pMANTISSTAT3ACE2AT1RET-1TGFBR1MYClet-7amiR-221-3pPOU5F1miR-124-3pBRG1miR-328-3pMTORHIF-1βNOR1CAMTA1GRB2KLF5NFATC1PTBP1BMPR2MFN1CDKN2A(P16)HDAC4CDKN1A(P21)LRP8PPARγPTENTRPC1CREB1MST1TASK-1SPHK1DNMT1SMURF1TNF-αABCA1RHOAHIF-1αNFATC3VEGFMFN2PAI-1PDLIM5PHD2MYADMKCNQ5KLF15ALOX12ALOX15ALOX5IGF1RSMAD7SMAD3GSK3BMAP2ZEB1FGF2ATG7BRD4FOXM1RUNX2SHP2TGFBR2MICAL2Notch3E2F3ISCU1/2MKP-1ARHGEF12CCNL2LMOD1MEF2CDDAH1PDCD4RHOBAXIN2ING5CDKN1B(P27)TIMP3ITGB3MLC2PARP1CCND1CTGFSMAD5KCNA5YKL-40PDGFRβCaV1.2PIM-1FRS2PDGFRαMIEF1MIEF2FGFR1RICTORCJUNVEZF1CDKN2B(P15)CDK6TLR4USP285-HT1BALK1miR-19b-3pmiR-34a-3pmiR-23a-3pmiR-130a-3pmiR-27b-3pPXNmiR-130b-3pmiR-301a-3pmiR-301b-3pmiR-454-3pAPLNmiR-204-5pmiR-21-5pmiR-98-5pmiR-193-3pmiR-141-5pmiR-143-3pmiR-199a-5pmiR-200c-3p
Genes (86): SMARCA4, NFATC3, EGLN1, ALOX5, MFN1, MICAL2, ARHGEF12, PTBP1, SMAD7, ITGB3, CCN2, PARP1, TGFBR2, PDCD4, CHI3L1, MIEF1, KCNA5, LRP8, KLF5, CCND1, PTEN, MFN2, RHOA, DNMT1, TLR4, PDLIM5, ING5, ACE2, VEGFA, PXN, SPHK1, KCNQ5, TIMP3, MCU, ABCA1, KLF15, SMAD3, FRS2, TRPC1, BMPR2, STAT3, FGF2, ATG7, DDAH1, ALOX12, RHOB, FOXM1, AXIN2, USP28, VEZF1, NFATC1, SMAD5, MYC, ZEB1, RUNX2, LMOD1, AGTR1, RICTOR, HDAC4, MEF2C, ALOX15, BRD4, POU5F1, GRB2, SMURF1, MIEF2, MTOR, MST1, GSK3B, CREB1, HOXA3, CDK6, MAP2, APLN, TGFBR1, FGFR1, KCNK3, SERPINE1, DUSP1, CAMTA1, CCNL2, PTPN11, IGF1R, E2F3, MYADM, CACNA1C
